Paper: PMC10586677
Gene lists read by software from the paper's tables and supplementary files (Rummagene). Names were converted to human gene symbols, whatever the organism studied; row order is not kept.

Column: pone.0287176.s018.xlsx-drug_-_gene_interaction-C1_Brain_cluster
Caption: drugs that can be used to target the DE genes in each ML cluster (**S9 Table**)  Drug-gene interaction and druggable genes identified using the differentially expressed (DE) genes in each ML cluster.(XLSX)  Click here for additional data file
Genes (119): PTPN5 GRIN2A CAMK2A ADCYAP1R1 PAK3 CELF4 CSNK1E ADGRL3 NRXN1 FGF1 HTR2A SCN3A KCND2 SLC4A8 GRIK2 RGMA S100B PRKCG DSCAM CYP46A1 GAD1 SCN3B KCNA6 MLC1 GPR17 MOBP KCNN3 GRIA4 KCNK10 GFAP SLC6A1 SCN2A MAPK4 CACNA1E SCN2B NTRK2 CA4 KCNC1 GRM1 ADORA1 KCNF1 ABCC8 CACNG4 EDNRB NTRK3 GRIA1 ADCY2 GRM3 SV2A SYP STX1B SLCO1C1 GRIK3 MSTN ATP1B2 CACNA1A CHRNB2 BCHE KCNA2 CNTFR GRIA3 GRIK5 MAPT SNCA SLIT1 DPP6 BRSK2 GABBR1 KCNQ2 GABBR2 RNF112 CSMD1 KCNIP1 MBP ERICH3 CADM2 DCLK1 P2RY12 NPPA ATP1A3 SYT1 PCYT1B KCNJ10 GRIK4 KCNJ9 DNER ANKS1B SLC12A5 NRG3 LPL EPHB1 SNAP25 ADRA1A CACNA1G MAP2 KCNS2 MYCN MED12L NCAM1 KCNQ5 TUBB4A ASIC2 KCNB1 ASIC1 DLL3 CACNA1B OPCML LRP1B GRIN1 SLC15A2 MCHR1 PADI2 ANKFN1 ATP1A2 MEGF11 GRIN2B TUBB2B TUB AQP4

Column: pone.0287176.s018.xlsx-drug_-_gene_interaction-C2_GYN_cluster
Genes (21): FOLR1 CHRNG WT1 COL2A1 SLC22A16 RXFP1 TNNC1 ACTC1 SCNN1A FGF18 PNOC CALCB SLPI MMP7 COL26A1 LGR5 MUC16 CHRNA1 EYA2 TNNC2 WNT7A

Column: pone.0287176.s018.xlsx-drug_-_gene_interaction-C3_Thyroid_cluster
Genes (16): TPO PDE8B PEBP4 BMP7 TSHR SCN4A PAX8 TG MET CACNA1I DIO1 MT1H CDH1 LRRK2 GABRB2 RXRG

Column: pone.0287176.s018.xlsx-drug_-_gene_interaction-C4_Kidney_cluster
Genes (45): LRP2 PVALB ENPEP GDA PTH2R SLC4A1 MGAM CA2 SLC12A1 SLC6A3 EPO FXYD2 TFPI2 CD70 SLC47A2 BBOX1 PTH1R EPHA7 KCNJ1 SLC47A1 PTGER3 SLC6A12 CA12 FMO1 HNF1B SLC28A1 SLC22A11 SULT1C4 REN NNMT NPR3 ACE2 RAMP1 NKX6-1 GALNT14 KLK1 CALCR COXFA4L2 SLCO4C1 CYP2J2 SLC12A3 HSD11B2 ACY3 HOXA9 MYL3

Column: pone.0287176.s018.xlsx-drug_-_gene_interaction-C5_Breast_cluster
Genes (26): MUC1 PGR COL6A3 GRM4 LRRC15 GATA3 TRPA1 ABCC11 HDC PCSK1 ERBB4 LTF MYB NPY1R PLIN1 KCNJ3 NAT1 PRLR MS4A2 TPSB2 COL11A1 AR CRABP2 ESR1 AGTR1 TFAP2A

Column: pone.0287176.s018.xlsx-drug_-_gene_interaction-C6_Prostate_cluster
Genes (25): MYH7 GDF15 KCNH6 FOLH1 ADRB1 DPP4 FFAR2 STEAP1 CUX2 IL5RA ALOX15B KLK4 PLA2G2A DES KCNN2 CHRM1 TRPV6 SLC44A4 TRPM8 LPAR3 SELP KCNG3 ABCC4 RLN2 MME

Column: pone.0287176.s018.xlsx-drug_-_gene_interaction-C7_GI_cluster
Genes (30): CEACAM1 TNFSF11 CDH17 CASP5 SLC5A1 CCL20 SLC28A2 GPR35 CLDN18 NOX1 GUCY2C NR1I2 MUCL3 HNF1A GPA33 PPP1R1B NTSR1 HNF4A KLF5 MST1R EREG VDR DPEP1 EPCAM AQP8 ST14 PLA2G10 PRSS3 TFF3 AREG

Column: pone.0287176.s018.xlsx-drug_-_gene_interaction-C8_Bladder_cluster
Genes (29): SPINT1 CYP4B1 PTGS2 KCNN4 PPARG NECTIN4 TNNT3 KISS1 TNNI2 SDC1 CYP24A1 CBLC PTGES PADI1 ITGB6 RARRES1 IL1A PTK6 KRT19 S100A4 EPHA1 SCNN1B HPGD KCNG1 SHH PSCA CNGA1 ATP1A4 CCL11

Column: pone.0287176.s018.xlsx-drug_-_gene_interaction-C9_Squamous_cluster
Genes (34): DSP CSF3 S100A9 PERP ALDH3A1 MMP1 LAMA3 IDO1 APOBEC3A NTS ANO1 SFN FOLR3 S100A12 SLC2A1 LAMB3 MMP3 MMP12 GABRP PI3 ALOX15 S100A8 LAMC2 PTHLH TP53AIP1 HCAR3 KLC3 IL1RN HCAR2 CDH3 CD79B KLK7 HAS3 SULT2B1

Column: pone.0287176.s018.xlsx-drug_-_gene_interaction-C10_Low_CNV
Genes (12): AVPR2 KRT18 HKDC1 SCNN1G CRLF2 HTR3A CFTR LVRN PTGFR SPP1 SCTR CA9

Column: pone.0287176.s018.xlsx-drug_-_gene_interaction-C11_M2_phenotype
Genes (34): PMEL CYP17A1 RET INSRR COL3A1 CHRNA3 CYP11A1 KCNH2 TH GAL SLC18A2 KCNK9 DCT CALY DRD2 TYRP1 BDKRB1 IL17B CYP19A1 ADCYAP1 DDC DBH NTNG1 BIRC7 SLC18A1 MMP9 COL1A1 COL5A1 CHRNB4 AMHR2 NPTX2 COL1A2 IGF2 NTRK1

Column: pone.0287176.s018.xlsx-drug_-_gene_interaction-C12_Liver_cluster
Genes (97): RORC GCKR CYP2E1 CYP2D6 ABCC6 SERPINC1 F10 F12 RBP4 CYP3A5 GPC3 GCK PPP1R1A PCSK9 ARG1 C5 CYP3A4 LIPC PROZ ORM2 ITIH3 KLKB1 AOX1 ADH1B ALB CYP2C8 FBP1 SERPIND1 ABCB4 PROC AQP9 SHBG SDS THPO AKR1B10 HSD11B1 SRD5A2 SAA1 F9 INHBE KLB CPS1 PON1 BHMT HP GCGR BCL2L10 ABCC2 SERPINA1 PAH ANPEP APOA1 SLC22A1 BHMT2 XDH GSTA1 HMGCS2 CFH PNPLA3 CYP2A6 CYP3A7 NR1I3 MASP2 SLC15A1 CA5A NAT2 F5 ADH1C SERPINA5 HPN GATM THRSP DPYS NPC1L1 TDO2 CES1 FGFR4 HPD ANGPTL3 ACE XPNPEP2 PROX1 AGT HAMP TF TAT FMO3 CP APOB AKR1C1 MTTP CPB2 KHK GNMT IGFBP1 FMO5 ALDH1L1

Column: pone.0287176.s018.xlsx-drug_-_gene_interaction-C13_Mixed
Genes (29): SLAMF1 MSLN CD3E MS4A1 CNR2 SH2D1A CD1A ICOS TPSAB1 PDIA2 TNFRSF17 LCK CD3G SLAMF7 IL12B SLC26A9 POU5F1 SFTPB CR2 CD3D TCN1 CXCL13 CPA2 CCL21 PLA2G1B CCR9 CD2 IFNG TPSB2

Column: pone.0287176.s017.xlsx-C1_Brain_cluster-GO_0050804
Caption: GO processes were also used to identify the druggable genes and the drug-gene interaction (**S8 Table**)  Drug-gene interaction and druggable genes associated with each GO process in each ML cluster.(XLSX)  Click here for additional data file
Genes (63): KCND2 NTRK2 SYP TUBB2B SLC4A8 KCNK10 ETV1 MCHR1 S100B PRRT2 SNAP25 GABBR1 GRIN1 CACNA1B ASIC1 SNCA CSMD1 PTPRD GRIN2C GRIN2A CELF4 CNTFR ADORA1 SLC12A5 CHRNB2 MAPT GRIA1 CAMK2B KCNB1 SLC6A1 GRM3 BCHE NRXN1 PRKCG GRM7 GRIK3 CYP46A1 GRIK5 CACNG4 STX1B GRIK1 NRG3 CRHBP CNR1 ABCC8 GRIK2 DSCAM SYT1 GRIK4 ABAT ADRA1A HTR2A SCN2A ATP1A2 GRM1 KCNJ10 CAMK2A GFAP EPHB1 GAD1 ATP1B2 GRIN2B CACNA1A

Column: pone.0287176.s017.xlsx-C1_Brain_cluster-GO_0099536
Genes (47): GAD1 SNAP25 PTPRD CACNA1E NRXN1 SYT1 GRIK3 SLC12A5 SV2A KCND2 CRHBP P2RX7 PRKCG CACNA1G CDK5R1 CACNA1B GRIN2A GRM3 SLC6A1 GRIK4 GABBR1 GRIA1 GRM7 GRIK5 PRRT2 GABBR2 ASIC2 GRIN2C GRM1 STX1B CHRNB2 GRIN1 CHRM4 KCNQ2 GRIK2 CACNA1A MBP ADORA1 GRIN2B GRIK1 SCN2B CNR1 KCNN1 HTR2A SNCA NTRK2 KCNQ3

Column: pone.0287176.s017.xlsx-C1_Brain_cluster-GO_0042391
Genes (63): MSTN KCNQ3 GRIN2C KCNC1 NTRK3 CNR1 ADRA1A SCN3A P2RX7 NRXN1 GRIA3 GRM7 GRIK4 ABCC8 ATP1A2 CRHBP CHRNB2 CACNG4 GRIN1 NALCN GRIN2A KCNA2 GRIK1 GABBR1 KCNH1 GRIA4 PTPRD NPPA CAMK2A SYT1 SCN2A GRIN2B ATP1A3 PRKCA ASIC2 CELF4 GRIK3 SLC4A8 GRIK5 KCND2 ABAT KCNJ10 GRM3 KCNK10 GRIK2 GRIA1 CACNA1G MAPT KCNB1 ADORA1 EDNRB KCNH7 ASIC1 GRM1 ATP1B2 SCN3B SCN4B SCN2B CAMK2B SNCA STX1B HTR2A NTRK2

Column: pone.0287176.s017.xlsx-C1_Brain_cluster-GO_0031175
Genes (26): PAK3 CHRNB2 SLC12A5 RGMA CDK5R1 CRMP1 ETV1 NRG3 NRXN1 DSCAM DCLK1 GRM7 EDNRB NCAM1 SLIT1 PDGFRA MAP2 S100B P2RX7 CAMK2A CNR1 MAPT BRSK2 EPHB1 GFAP CLU

Column: pone.0287176.s017.xlsx-C1_Brain_cluster-GO_0043269
Genes (54): SLC6A1 SCN3B ATP1A2 CHRNB2 KCNQ3 KCND2 NALCN KCNF1 MCHR1 KCNB1 NPPA ABAT ADORA1 ASIC2 CACNG4 SCN4B CACNA1E CACNA1A SCN2A HTR2A CRHBP KCNJ9 KCNC1 KCNH1 CACNA1G SNCA CAMK2A KCNK10 GRIN2B GABBR1 CNR1 KCNJ10 CACNA1B KCNA2 P2RX7 ADCYAP1R1 DPP6 SYT1 ATP1B2 KCNIP1 KCNS2 GRIN1 GRIN2A CAMK2B GRM7 SV2A KCNJ6 ABCC8 SCN2B SCN3A KCNQ5 KCNQ2 P2RY12 KCNH7

Column: pone.0287176.s017.xlsx-C2_GYN_cluster-GO_0007389
Genes (7): FOLR1 EYA2 FGF18 COL2A1 WT1 WNT7A DKK1

Column: pone.0287176.s017.xlsx-C2_GYN_cluster-GO_0003009
Genes (11): TNNT2 DKK1 WT1 TNNC1 TNNI3 CHRNA1 EYA2 CHRNG ACTC1 TNNC2 WNT7A

Column: pone.0287176.s017.xlsx-C2_GYN_cluster-GO_0007517
Genes (7): ACTC1 EYA2 TNNI3 WT1 TNNT2 TNNC1 CHRNA1

Column: pone.0287176.s017.xlsx-C2_GYN_cluster-GO_0007507
Genes (7): TNNT2 FOLR1 COL2A1 TNNC1 TNNI3 WT1 ACTC1

Column: pone.0287176.s017.xlsx-C3_Thyroid_cluster-GO_0098609
Genes (7): ANXA1 COL4A3 BMP7 GABRB2 FN1 CDH1 ITGB3

Column: pone.0287176.s017.xlsx-C3_Thyroid_cluster-GO_0009214
Genes (5): PDE1A PDE5A GABRB2 PDE4C PDE8B

Column: pone.0287176.s017.xlsx-C3_Thyroid_cluster-GO_0001704
Genes (13): ANXA1 EPHA4 TSHR PAX8 LPAR5 FN1 COL4A3 VEGFC GABRB2 ALK ITGB3 MET BMP7

Column: pone.0287176.s017.xlsx-C4_Kidney_cluster-GO_0006820
Genes (12): SLCO4C1 SLC22A11 LRP2 CD36 SLC4A1 SLC47A1 ABCB1 SLC6A12 ACE2 SLC12A1 SLC12A3 NPR3

Column: pone.0287176.s017.xlsx-C4_Kidney_cluster-GO_0003013
Genes (12): ACE2 EPO SLC2A5 MYL3 HSD11B2 CD36 ABCB1 KLK1 LRP2 NPR3 ENPEP REN

Column: pone.0287176.s017.xlsx-C4_Kidney_cluster-GO_0003014
Genes (7): REN TFPI2 NPR3 SLC4A1 CD36 SLC6A3 HSD11B2

Column: pone.0287176.s017.xlsx-C4_Kidney_cluster-GO_0098656
Genes (9): SLC4A1 SLC22A11 LRP2 SLC6A3 SLC47A1 SLC6A12 CA12 SLC12A1 SLC12A3

Column: pone.0287176.s017.xlsx-C4_Kidney_cluster-GO_1990961
Genes (7): FXYD2 AQP7 SLC47A1 HNF1B SLC47A2 LRP2 ABCB1

Column: pone.0287176.s017.xlsx-C5_Breast_cluster-GO_0048598
Genes (12): CRABP2 ERBB4 AR THBS1 SEMA3C PGR PRLR GATA3 SLC6A4 COL11A1 TFAP2A ESR1

Column: pone.0287176.s017.xlsx-C5_Breast_cluster-GO_0048705
Genes (6): GATA3 TFAP2A LTF IGF1R COL11A1 SLC6A4

Column: pone.0287176.s017.xlsx-C5_Breast_cluster-GO_0030850
Genes (18): SEMA3C ESR1 THBS1 LTF MYB CISH AR ERBB4 PCSK1 PLIN1 TFAP2A IGF1R CRABP2 AGTR1 PGR PRLR GATA3 SLC6A4

Column: pone.0287176.s017.xlsx-C5_Breast_cluster-GO_0001655
Genes (11): COL11A1 ERBB4 SEMA3C MYB ESR1 TFAP2A IGF1R GATA3 PRLR AR AGTR1

Column: pone.0287176.s017.xlsx-C6_Prostate_cluster-GO_0030001
Genes (12): TRPM8 SLC22A3 SLC44A4 TRPV6 KCNG3 KCNMB1 GRIN3A KCND3 KCNH6 RAMP1 KCNN2 CACNA1D

Column: pone.0287176.s017.xlsx-C6_Prostate_cluster-GO_0030239
Genes (5): DES MYH7 KCND3 KCNN2 CACNA1D

Column: pone.0287176.s017.xlsx-C6_Prostate_cluster-GO_0046903
Genes (8): PLA2G2A SLC44A4 SLC22A3 ABCC4 GRIN3A TRPV6 KCND3 CHRM1

Column: pone.0287176.s017.xlsx-C6_Prostate_cluster-GO_0003012
Genes (14): KCNMB1 KCNN2 KCNH6 MYH7 CHRM1 KCNG3 DES ADRB1 SLC22A3 KCND3 GRIN3A ABCC4 CUX2 CACNA1D

Column: pone.0287176.s017.xlsx-C7_GI_cluster-GO_0030855
Genes (7): PLA2G10 VDR ST14 EREG KLF5 HNF4A EPHB3

Column: pone.0287176.s017.xlsx-C7_GI_cluster-GO_0019221
Genes (22): NTSR1 AREG KLF5 PRSS3 IL2RG NPFFR1 HTR1D MST1R PPP1R1B TNFSF11 EPHB3 CCL20 PTGER2 VIP NOS2 NOX1 PLA2G10 GPR35 CLDN18 CEACAM1 EREG MAPK13

Column: pone.0287176.s017.xlsx-C7_GI_cluster-GO_0048732
Genes (10): AREG HNF4A ST14 VDR EPHB3 TNFSF11 CEACAM1 CASP5 HNF1A NOX1

Column: pone.0287176.s017.xlsx-C7_GI_cluster-GO_0003013
Genes (7): SLC28A2 SLC5A1 CEACAM1 NTSR1 HTR1D NOS2 NOX1

Column: pone.0287176.s017.xlsx-C8_Bladder_cluster-GO_0030855
Genes (6): SDC1 PTK6 SHH PPARG KRT19 IL1A

Column: pone.0287176.s017.xlsx-C8_Bladder_cluster-GO_0050891
Genes (6): IL1A SCNN1B ITGB6 KCNN4 SHH PTGS2

Column: pone.0287176.s017.xlsx-C8_Bladder_cluster-GO_0035239
Genes (6): SPINT1 SHH PTGS2 HPGD EPHA1 CCL11

Column: pone.0287176.s017.xlsx-C9_Squamous_cluster-GO_0008544
Genes (12): LAMB3 DSP SFN PI3 KLK7 PTHLH PERP TRPV4 LAMA3 FSCN1 CDH3 LAMC2

Column: pone.0287176.s017.xlsx-C9_Squamous_cluster-GO_0098609
Genes (6): S100A9 S100A8 CDH3 DSP LAMA3 PERP

Column: pone.0287176.s017.xlsx-C9_Squamous_cluster-GO_0002934
Genes (9): ALOX15 TRPV4 DSP PERP CSF3 FSCN1 MMP3 CDH3 NOS1

Column: pone.0287176.s017.xlsx-C9_Squamous_cluster-GO_0052548
Genes (8): IL1R2 PERP BIRC5 PI3 S100A9 NOS1 S100A8 SFN

Column: pone.0287176.s017.xlsx-C10_Low_CNV-GO_0008217
Genes (6): PTGFR AVPR2 ABCC3 SCTR LVRN SCNN1G

Column: pone.0287176.s017.xlsx-C10_Low_CNV-GO_1901654
Genes (7): SPP1 CFTR SCTR CA9 AVPR2 PTGFR SCNN1G

Column: pone.0287176.s017.xlsx-C11_M2_phenotype-GO_0046189
Genes (19): DRD2 DCT MMP9 ALDH1A2 CD248 NTRK1 TH COL3A1 CYP19A1 PMEL AMHR2 TYRP1 DBH GLI1 CYP11A1 NTF3 DDC NPTX2 SLC18A2

Column: pone.0287176.s017.xlsx-C11_M2_phenotype-GO_0001501
Genes (13): TH KCNK3 MMP9 RET COL5A1 IGF2 RSPO3 COL3A1 COL1A1 GLI1 COL1A2 MCOLN3 ALDH1A2

Column: pone.0287176.s017.xlsx-C11_M2_phenotype-GO_0007423
Genes (9): BIRC7 RET MCOLN3 COL5A1 COL3A1 KCNK3 DRD2 ALDH1A2 TH

Column: pone.0287176.s017.xlsx-C11_M2_phenotype-GO_0007218
Genes (9): SCG5 BDKRB1 GNB3 SSTR3 CHRNB4 DRD2 ADCYAP1 CHRNA3 GAL

Column: pone.0287176.s017.xlsx-C11_M2_phenotype-GO_0007610
Genes (12): NPTX2 MCOLN3 DRD2 CHRNB4 NTRK1 NTF3 THBS4 CHRNA3 GAL DBH TH SLC18A2

Column: pone.0287176.s017.xlsx-C12_Liver_cluster-GO_0032787
Genes (42): CES1 SRD5A2 CYP3A4 SCD RBP4 CYP2D6 CYP2C8 AKR1C1 ALB THRSP APOA1 ADH1C CYP4F11 CYP2E1 LIPC ADH1B GSTA1 FBP1 C3 ABCB4 ASS1 BHMT SDS AKR1C3 AGT HSD11B1 GCK CPS1 CYP3A7 NPC1L1 PNPLA3 PON1 CYP27A1 BHMT2 ANGPTL3 NR5A2 HMGCS2 GATM CYP3A5 PAH ALDH1A1 CYP2A6

Column: pone.0287176.s017.xlsx-C12_Liver_cluster-GO_0044282
Genes (26): CPS1 GNMT SULT1A2 AKR1C3 ALDH1L1 TAT ARG1 GCK PON1 XDH QPRT HPD GPT ASS1 TDO2 PAH SDS APOE BHMT2 CYP4F11 GATM ALDH1A1 CYP27A1 BHMT AKR1B10 CYP3A4

Column: pone.0287176.s017.xlsx-C12_Liver_cluster-GO_1901615
Genes (33): CES1 PAH NR5A2 PON1 APOB AKR1C1 CYP2E1 CYP3A4 NPC1L1 CYP2A6 AKR1C3 SRD5A2 CYP27A1 PCSK9 ALDH1A1 CYP4F11 PNPLA3 CYP2C8 HMGCS2 APOA1 ADH1B LIPC APOE CYP2D6 RBP4 ADH1C ANGPTL3 SULT1A2 AKR1B10 CYP3A7 HSD11B1 CYP3A5 SCD

Column: pone.0287176.s017.xlsx-C12_Liver_cluster-GO_0120254
Genes (23): CYP3A4 CYP2D6 ALDH1A1 AKR1C3 SRD5A2 AOX1 CYP4F11 AKR1B10 CYP3A7 CYP2C8 CYP2A6 HPN CYP2E1 AKR1C1 GSTA1 HMGCS2 SULT1A2 ADH1B RBP4 ADH1C AGT CYP3A5 GCK

Column: pone.0287176.s017.xlsx-C12_Liver_cluster-GO_0055088
Genes (31): SAA1 C3 RBP4 PNPLA3 AKR1B10 LIPC QPRT GCKR ABCC6 AKR1C3 PON1 ABCB4 GPC3 MTTP NPC1L1 FGFR4 ALB ALDH1L1 ANGPTL3 AGT AKR1C1 APOA1 NR5A2 CES1 AOX1 GCK PCSK9 SLC19A3 APOB APOE CYP27A1

Column: pone.0287176.s017.xlsx-C13_Mixed-GO_0046649
Genes (23): CCL21 PLA2G1B LCK ZAP70 IL12B CR2 CD3G CD247 CD3D CD2 CCR4 SLAMF1 ICOS LTB CD3E SLAMF7 IFNG IL2RB CD40LG GZMB CD19 CCR9 MS4A1

Column: pone.0287176.s017.xlsx-C13_Mixed-GO_0002250
Genes (21): CD1A SLAMF7 CD3D CR2 CD19 SLAMF1 ICOS IFNG TNFRSF17 CD3G CD3E CD2 CD247 MS4A1 ZAP70 IL12B SH2D1A CD40LG CD5 LCK CXCL13

Column: pone.0287176.s017.xlsx-C13_Mixed-GO_0002694
Genes (15): IL12B CD19 LCK CD2 ICOS IFNG CD5 ZAP70 CD3E CNR2 LTB CD40LG SLAMF1 CXCL13 CCL21

Column: pone.0287176.s017.xlsx-C13_Mixed-GO_0002697
Genes (7): CD40LG IFNG SLAMF1 SH2D1A CR2 CD1A IL12B

Column: pone.0287176.s017.xlsx-C13_Mixed-GO_0046631
Genes (13): ZAP70 CD3D CNR2 SLAMF1 CD2 SLAMF7 CD3G IL2RB IFNG SH2D1A IL12B CD247 CD3E
